Paper: PMC7012501
Gene lists read by software from the paper's tables and supplementary files (Rummagene). Names were converted to human gene symbols, whatever the organism studied; row order is not kept.

Column: v1.xml-Table_1-primers
Genes (8): BAG6, C6orf47, CLIC1, GPANK1, MSH5, PPT2, PRB3, WHR1
